Paper: PMC11494952
Gene lists read by software from the paper's tables and supplementary files (Rummagene). Names were converted to human gene symbols, whatever the organism studied; row order is not kept.

Column: 10020_2024_Article_958.nxml-Table_1-mRNA_name
Genes (19): BNIP5 C5orf46 CITED1 FIBIN GABRP GNRHR H2AC16 HCST HES5 KCNK9 KCTD8 NXPE2 PHACTR1 PRRX2 SLC29A4 SPDYE18 TBC1D3D TMCO2 TP53TG5

Column: 10020_2024_Article_958.nxml-Table_2-mRNA_name
Genes (20): CIMAP3 CYP4F2 DGCR6 EFHC2 ESAM FAM178B FBXO2 GGN H2AC21 HOXB8 HTR6 KIF1A LGSN MATN1 PRDM7 SCT SHISAL2B TMEM190 YPEL4 ZNF214

Column: 10020_2024_Article_958.nxml-Table_3-mRNA_name
Genes (20): CACNA1H CD86 CDKL4 CYP4F12 FBXO47 GAL3ST1 GALNTL5 GPR62 KRT13 KRT14 KRT71 LCE4A LECT2 METTL24 NRXN3 SLC2A2 SSX5 TMPRSS11E TULP1 UTS2R

Column: 10020_2024_Article_958.nxml-Table_4-mRNA_name
Genes (20): CCNP CD180 CHCT1 CHI3L2 EIF3CL FITM1 GPR141 H1-5 IDO1 KRTAP4-7 KRTAP4-9 LDLRAD4 MYL11 PKD1L3 RAI2 REG4 SGPP2 SPATA31A6 VWA3A ZNF497

Column: 10020_2024_Article_958.nxml-Table_5-mRNA_name
Genes (10): ATP2A3 C10orf105 CCDC110 GIMAP4 H2BC12L ITGB2 LIMS4 SLC22A1 TMEM37 ZNF467

Column: 10020_2024_Article_958.nxml-Table_6-mRNA_name
Genes (11): ASCL2 KRTAP5-9 MARCHF4 NKD2 PRRX2 RASSF4 SUSD2 TBC1D3G TTC34 UTS2B WNT3A
